Paper: PMC9332323
Source: Rummagene, which extracts columns of genes from supplementary tables. Genes are given as human symbols even where the study used another organism, and not in the table's order.

Column: peerj-10-13766-s001.xlsx-Sheet1-Unnamed_15
Caption: Data on blastocyst rate, cell number, proliferation rate, apoptosis rate, and mRNA expression of apoptotic and proliferation-related genes  Click here for additional data file
Genes (5): SIRT1, NANOG, CASP3, SOX2, POU5F1
